Paper: PMC8091031 (part 1 of 2)
Gene lists read by software from the paper's tables and supplementary files (Rummagene). Names were converted to human gene symbols, whatever the organism studied; row order is not kept.

Column: mmc7.xlsx-Severity-SYMBOL
Caption: between severe and non-severe patients using this platform as compared to the Olink platform (**Table S6**)  Table S6. SomaScan models of severity, related to Figure 5 Linear mixed model for SomaScan data with severity and time as a main effects and age, gender, ethnicity, heart disease, diabetes, hypertension, hyperlipidemia, pulmonary disease, kidney disease, immunocompromised status as covariates
Genes (795): H2BC21, PCK1, TLE5, SPART, ZPBP, UTS2B, EDAR, LYSMD3, AGT, CXCL14, PROK2, OIT3, HSP90AA1, B4GALT7, HEPHL1, UST, MEPE, DAPK2, CFI, PDE4A, YWHAQ, AIP, TPT1, XXYLT1, IL1RAP, ANPEP, NEFL, BTNL8, GAL, RGS3, PMEPA1, CCL16, ROBO1, IL23R, LCORL, MRAP2, PTPN1, TNFRSF13B, PCDHAC1, RNF41, SYT8, CUBN, EPHB4, ACP3, FAXDC2, ATP5MF, ASPH, ITPKA, IL11, ABRAXAS1, CXCL1, NDRG1, ARFIP2, CAPG, CAMK2A, PGRMC1, CST8, RRBP1, ANGPT1, CLC, SEC22A, CSRP3, ETFA, SMAD4, UBE2T, MMP1, CSMD2, MATN4, CDH3, CD8A, TLR4, NUDC, FAM171A2, CLEC2L, ANXA11, ADAM30, FSTL3, FLT3, RMDN1, CDH2, B3GNT8, MAD2L1, RTN4R, CLGN, PMM1, MNX1, TNFSF9, TRDMT1, FAM107A, CA12, FLRT1, LYSMD4, PTH2, ATF6, CD70, NDUFV2, LARGE1, RMDN3, PAEP, CRABP1, IL16, RELT, KIAA1549L, RGS1, KLHL7, SORT1, ARPC5, EFNA5, PTGDS, UQCRB, BCL2L1, DNPH1, FDX2, FAM20A, NR5A2, CCPG1, MILR1, MBTPS1, GUCA1A, TBK1, RIPPLY1, ERBB2, CHI3L2, RAB35, INSIG1, KCTD5, CTSE, MPO, COQ8B, VAMP8, PDE1A, GPD1L, DTX1, HMGB1, RPRD1B, ACYP2, LGR5, GLB1, RRAS, SPTLC1, SDCBP2, DEFB113, SPOP, PTX3, CDH8, DCP1A, B3GNT2, YWHAB, IL3, BPI, CFLAR, CRIP2, LRRTM2, ANKRD1, ST6GALNAC1, COL15A1, CPXM1, B3GNT6, SEPSECS, HDLBP, UBE2L3, SEMA3G, CBX7, DPP4, IL20, ROBO4, RERG, OCRL, IL36RN, APCDD1, CD160, NCMAP, LIPN, NECTIN3, CREB3L1, NXPH2, FST, PPM1D, SPINK8, HAPLN4, IFNA6, ACVR2A, ESRP1, PABPC3, VPS4B, MARCO, PLA1A, EIF1AX, GALNT10, IL2, TYRO3, HSPA1B, LTO1, NAB2, CERS5, RXFP1, ACADSB, H2AC25, HNRNPAB, SPINK4, TAFA2, IL32, PCDH9, HSP90B1, ANGPTL4, DHX38, INPP5E, LRP1B, GADD45GIP1, DHX8, SMURF2, SHISAL2A, CLPSL2, MBD4, BCAP29, CST6, BUB1, HMGA1, ARPP19, RAB1B, TMEM185A, STXBP6, SERAC1, CCT8, UPP1, SH2D1A, DPYSL3, MAP2K2, SDF2, SIRPB2, PNPLA2, HHIP, MOB1B, TRAPPC4, ST6GALNAC2, PTRH2, MAGEA4, CYRIB, STX10, LY9, SMS, IL1R1, UGT2A2, KREMEN2, DEFB129, BRSK2, PTGES3, SKP1, PPA2, SEMG1, DRGX, TAX1BP3, CPLX2, C6orf89, DCTN2, TMEM52, LILRA4, KLK3, DKK4, SNRPD2, MET, SERPINA1, AKAP7, EPOR, RALA, DNAJB1, VSNL1, STX12, TAGLN, TAFA1, TMEM167B, CINP, HSPA1A, DBI, TERF1, CNN1, SNRPA, B4GALT5, COLGALT1, SLITRK5, LCMT1, ENG, APOH, CER1, TAFA4, WFDC1, KDSR, FGL2, NXF1, RPS6KA3, SLIT2, EBAG9, ING4, CLEC4C, PPCDC, HECW1, HDHD3, ITIH5, ADGRB3, CRISP3, CD207, NET1, WFDC10B, TREM2, TMEM190, TMEM106A, CFC1, FSTL1, USP28, CASP2, TRIAP1, KLRF1, LRRTM3, RAG1, DYNLL1, MYBPC1, DRAXIN, CD47, VLDLR, IL36R, RBBP5, DPEP1, CPE, EIF4EBP2, KLK12, TENM2, ADAMTS5, KYNU, JAM2, METTL24, SCN4B, LINGO1, GOLGA7, CEBPA, SHH, PIP4K2A, IFNA4, NAP1L1, BTNL9, SYTL1, DNAJC27, ZNF18, DUT, IL17A, CCL27, DNASE1L2, CCN3, KL, UBE2B, TNFRSF12A, LCN8, FOLH1, IQCF3, CYTIP, SLITRK6, GORAB, DSCAM, ZNF774, TES, SLC30A3, NRP1, DERL1, ESS2, TIMP1, MYRF, RIC3, WFDC11, THYN1, PLXNB2, UBE2K, CACNB4, MEOX2, APPL1, CRYZ, MIOX, TK2, IDS, NME1, ITPKC, OTOR, SATB1, TARDBP, STAT6, PLA2G7, ELMO1, WRNIP1, SMYD2, ANK2, GALE, LRP2, TMOD3, CRABP2, GAS7, TNFRSF13C, ADPGK, YWHAZ, SELENOS, PSMA6, KRT7, MAPK11, OVCA2, CRYZL1, SPINK13, KAT2B, ITGB6, IL19, CTSC, SPHK2, CSF2RA, KLK8, PSPN, GPC5, C1orf115, ARHGDIB, CLEC7A, GDF5, ACOT8, IGSF3, CRLF2, TMEM59L, IL22RA2, LCTL, GAPDH, CGA, OPALIN, YIPF6, ATP5PF, TNFSF12-TNFSF13, ADA2, COLEC10, LGALS13, IL3RA, EPHA7, AP4M1, EDN1, VOPP1, TEAD4, VCAN, CAMK2B, DOT1L, GPR26, TRIL, CETN3, PCBP1, SCAND1, OMG, ALKBH3, APTX, SLC41A2, LTF, TNFRSF14, BOLA3, CPN1, ITIH4, ZNF41, ENO1, SBDS, ZNF180, MAPK8, CHST1, ADGRG5, ASMTL, PGD, FZD10, SYN3, CTSS, RBKS, CSN2, TOR1AIP2, ING1, KLB, SOD1, ARL2BP, PLD3, PLXNA4, DSG1, ITM2A, ZFAND1, CXCL8, MPP7, IL25, AKT1, EPHA10, KLRB1, HERC4, JPH4, JMJD6, DSG3, CLEC10A, DNAJB6, VAMP3, TSLP, SNN, KPNA4, LYPD3, BMPR1B, FAM24B, PRG3, GLRX2, LRTM1, CADM2, PVRIG, F7, QPCT, IDO1, CA3, CD59, NMI, ABHD14B, DEFB128, SNRPG, TBX5, ASIC4, TMEM154, FGF4, NFU1, CAB39, HSD17B14, TFR2, PLXDC2, G3BP2, PMS2, GOSR2, APLN, NCF2, PSMA2, HRG, MCM6, EDDM3A, CCDC25, VHL, PDK1, IGF2, THOC1, ADM2, SPSB1, FCRL1, CYTH2, BET1L, ADAMTS3, AOC1, POGLUT2, CLIC4, RCN3, RNF8, SEMA5A, ULBP3, SELPLG, CD320, ATP1B3, ASB9, DDT, FGF20, NPL, PABPN1, SNAI2, CSF1, FUT2, LRCH4, HTR6, VPS26A, ARL6, POLR2K, CD37, SF1, NUDT1, TRAPPC5, U2AF2, FGF23, IL12B, APAF1, SEMA4C, EIF1AD, CDH1, CDKN2B, ENDOU, TPSAB1, CXCL6, GNAS, MAPRE1, PSD, TOR4A, PDE3A, MUL1, MAPK13, IL18RAP, MCEMP1, MFGE8, IL11RA, CCL8, BAG5, KIR2DL2, CDC25B, MDM2, ARL4D, AIF1L, CCL2, NAA10, FANCF, RAD51D, MAP2K3, APOC3, CNP, CP, MRPL52, ASH2L, HK2, CD79B, SST, NRXN3, IGFLR1, RAB2B, IL17B, POLR1C, PIEZO1, TRAF1, POFUT1, TPSB2, CCL20, KCNAB2, CEBPG, SELENOH, JAM3, AASDHPPT, NRCAM, PDZD7, CSF3, IDUA, POLR2J, DIRAS1, ERN1, LOC100533997, ALPI, SYF2, OTUB2, CAMK2D, PIAS4, DARS1, SEPTIN10, LY75, LOXL3, GP5, MRPL58, GTF2I, CARD19, HSPA6, DDIT4, IGFBP3, ADAMTS15, ARL9, ALDOA, AMIGO2, DHFR, IL31RA, BNIP3, SERPINI2, RPS6KA6, ARTN, ACAD8, CAV2, CD300LF, STAT5B, UGT2A1, TSR3, CASP14, RPS10, TNFSF12, CHEK2, WFIKKN1, VASN, FGF19, DLG3, CPM, BRPF1, DNAJC15, BHMT2, STAMBPL1, SPDEF, DLK2, ACAP2, SORBS3, GLP1R, PPP1R1A, EGFL6, TRIB2, NCR2, FABP3, DOCK9, NT5E, ORC6, KRTDAP, FXN, HDAC8, NBR1, KCNF1, SCP2D1, MGP, ESAM, OSTF1, OPCML, ARPP21, SNX17, GCKR, ERH, TAC4, PTPN13, TMEM237, SPARC, CXCL10, DKK2, TPD52L1, SEMA3A, HTR7, IFNLR1, PTP4A2, KIF22, HDGFL2, RSPO4, SAP18, MAGEA8, VEGFC, LMNB1, RNASET2, P4HA2, FASLG, LAMTOR2, SEC61G, CFHR3, NDUFA5, NDUFB4, SPINK2, CRKL, PCOLCE, CCL22, RLN2, SIRT3, SENP7, RAB2A, PIK3C2A, CCDC80, BCL2, CELA3B, DYNLT3, H1-10, CADM1, MAT2B, ANGPTL8, HS3ST1, ARFGAP1, RFXAP, IFNGR1, GFAP, RYK, HEMK2, ATP1B4, CXCL5, NISCH, SERPINA5, IDI1, LAG3, UBE2M, AGR3, NRG2, MRE11, PDGFB, PLK1, LTBP4, FGF6, ADAM7, DYRK3, HSCB, TPP1, HK3, FLNA, C10orf105, TMEM234, VWF, VTA1, ASF1A, BACH1, SERPINA9, TMCC3, BRICD5, ERCC4, THRA, ARL8B, TMED2, SRSF7, DAG1, PPP2R5A, C18orf32, LY75-CD302, HK1, EFEMP1, PAK3

Column: mmc4.xlsx-ANOVA-Assay; mmc4.xlsx-posthoc-Assay; mmc4.xlsx-Global_F-test-Assay; mmc4.xlsx-Global_F-test_2-Assay; mmc3.xlsx-2A-Olink-Assay-Unnamed_1
Caption: hospitalized on D3 (N = 217) and D7 (N = 143) (Tables S2 and **S3**)  Table S3. Olink models, related to Figures 1, 2, 4, S1, and S4 (A) Linear model with COVID status as a main effect and age, gender, ethnicity, heart disease, diabetes, hypertension, hyperlipidemia, pulmonary disease, kidney disease, immuno-compromised status as covariates. (B) Linear mixed model with severity and time as a main effects and age, gender, ethnicity, heart disease, diabetes, hypertension, hyperlipidemia, pulmonary disease, kidney disease, immunocompromised status as covariates. (C) Linear mixed model with Acuity_max and time as a main effects and age, gender, ethnicity, heart disease, diabetes, hypertension, hyperlipidemia, pulmonary disease, kidney disease, immuno-compromised status as covariates. (D) Protein expression matrix of residual values from a linear model fit to all comorbidities for Olink data given as sample name versus protein (common protein names for each OlinkID is supplied in Table S2). See Method details for derivation
Genes (1410): CD84, KYAT1, MSLN, RABEPK, CCL28, SFTPA2, CDH15, HCLS1, FABP2, DCTN1, AMY2B, SAMD9L, BTN2A1, IL36R, HYOU1, MEGF10, RARRES2, CPM, CCL22, CPVL, GPKOW, CD276, CTSD, ACE2, IL13, SNAP23, TNC, TYMP, SCRN1, C1QTNF1, HARS1, PTS, SCARA5, GPC5, TPT1, IVD, SFTPD, DSG2, PPCDC, APRT, IGFBP2, OBP2B, RBKS, LGALS1, CDH3, GGT1, GSTA3, MAD1L1, C2CD2L, SKAP1, IKZF2, ARG1, CEACAM8, PIGR, CTF1, ATOX1, AGR2, CRIPTO, FMR1, NPY, TGFA, IL4R, APLP1, SERPINB6, SEMA4C, SLC16A1, LILRB5, ARSA, AGR3, CCL4, GDF15, NAMPT, SCG2, CA4, IL24, PXN, DSG3, HGF, DAG1, TNFAIP8, ESAM, DLL1, MYOC, CLEC5A, FOXO3, PTPRM, RHOC, BCAM, GGH, MLN, TNFRSF10B, DNAJB8, NOTCH3, MANSC1, PLPBP, NCR1, SCP2, TMPRSS15, RP2, BAG3, TNFRSF21, BMP4, CTSL, NBN, USO1, ADA, PLA2G10, ADCYAP1R1, KAZALD1, SIAE, TNFSF14, FXN, SMAD1, DPP6, PTPRF, EPHX2, OSMR, BCL2L11, TFPI, FCGR2A, PAPPA, ACTA2, MB, GH2, CLC, ITGB1BP2, NCLN, IL1A, NID1, FCRL3, AKT3, TREML2, ENO2, PPP1R9B, NPTXR, TINAGL1, SERPINB1, CLMP, CRADD, AMBP, TST, ANGPT2, FOLR1, PSMG3, LAIR2, ADGRE2, PEAR1, AGRN, LAT, NDRG1, VSTM2L, LBR, GPC1, CA1, PSME2, AXL, CCS, INHBC, SFTPA1, DDAH1, SDC4, REG3A, TAFA5, MMP9, AARSD1, DAPP1, DDR1, FOLR2, HSD11B1, PIK3IP1, KLB, S100P, MATN3, ENTPD2, CNPY2, ADGRB3, CCL17, IGSF8, FAP, PNLIPRP2, TIMP4, IL1R2, LILRA2, DGKZ, AOC1, SLC27A4, PTGDS, BMP6, ULBP2, PGF, PDLIM7, PARP1, IFNLR1, ITGA11, AGER, GRAP2, FHIT, GLT8D2, MZT1, BAIAP2, ICAM2, CCL24, COMP, PI3, STK4, PLIN1, LSM1, FABP4, TBCC, THOP1, BAX, EGLN1, SH2B3, IL33, OPTC, P4HB, FUT8, SORD, CALCA, FLT3, CDHR2, GALNT10, NSFL1C, XG, MPIG6B, TXLNA, PREB, MANF, DOK2, ARNT, MMP12, CCN3, GFRA3, VPS53, CBLIF, FKBP5, RIGI, MGLL, EPHA10, IL12B, NOS1, BGN, EPHA2, CD200, NUB1, PRSS8, SIGLEC7, VEGFA, F3, CD6, THBS4, IL18RAP, CPE, CD63, IL5, SIGLEC6, PLA2G15, IGFBP3, DNPH1, CGREF1, PIK3AP1, CCN4, RTBDN, AGXT, GUSB, CA11, IDI2, GYS1, SELE, CEP20, FCN2, SFRP1, PCDH17, IRAG2, DSC2, SPARC, CALB2, TCN2, CCL23, FAM3C, ICOSLG, CCDC80, MAGED1, LIFR, MIA, HGS, PFKFB2, GCNT1, ITGB1BP1, CCL7, TPSAB1, SIGLEC10, LTA4H, SIRT2, EDA2R, QPCT, ADH4, CORO1A, FCGR3B, ERBB4, SPP1, CD34, RGMB, PLA2G7, CD59, ADAMTS15, ANXA5, AHSP, TNFRSF11A, MMP13, BTC, TP53, SPARCL1, FGFR2, CA14, GLRX, ACP6, PAK4, MSTN, PRELP, NOMO1, IL32, CRIP2, CD33, HYAL1, SETMAR, PAG1, CTSB, CTSO, SERPINA12, ENAH, IL16, SIRPA, CSF1, FAS, HBEGF, SPINT1, TNFRSF14, TNFRSF9, LILRB2, ARTN, DRAXIN, WFIKKN1, RAB37, CNTNAP2, SLAMF6, PSPN, IL1RN, IL17F, IL17RB, IL17RA, ERP44, AKR1C4, PAMR1, LAMP3, CNTN4, AIFM1, MZB1, CR2, GBP2, GRK5, ICAM1, UMOD, HDGF, EDAR, TNF, ANXA3, SORCS2, EFNA1, PNPT1, FKBP4, ATG4A, TFF1, CRX, MPI, ADAM23, EIF4B, CRHBP, RELT, PLA2G2A, IKBKG, CES2, STX8, TNFSF11, ANPEP, CXCL17, CXCL11, TBL1X, CD27, EGF, LTA, FOSB, LHB, ANXA11, FLT4, DIABLO, NUDT2, ANXA10, CDNF, FSTL3, CDCP1, APP, COLEC12, PDCD6, CES1, CALCOCO1, TNFRSF8, FCGR2B, CD99L2, RNF41, HEBP1, SPINK4, TJAP1, HAGH, PAM, JCHAIN, ENG, DNER, AOC3, CD300LF, RBP2, LGALS4, OGN, TGFB1, CD79B, FCRL6, AREG, RABGAP1L, TIMD4, GALNT7, NRTN, CEP164, SIGLEC1, MEPE, ANGPT1, RSPO1, DECR1, LYPD1, CALB1, PHOSPHO1, JAM2, CXCL5, BANK1, PRSS27, MUC16, BOC, KLK6, MEGF9, SERPINA11, MILR1, TPP1, PPME1, CD5, NRCAM, ENO1, VAT1, THBS2, CLEC1B, CPXM1, NID2, CDC27, FOXO1, IL5RA, CRTAC1, TMSB10, CTSV, LSP1, IL1B, IL1RAP, CD302, NFKBIE, BCAN, TIE1, SCARB1, REG1A, GFER, TNFRSF1B, JUN, KLK4, DPP7, CD209, PSMD9, C2, RET, PLTP, NCAM1, CXCL14, GLOD4, SUSD2, PSIP1, RGS8, TCL1A, YTHDF3, CD46, MAPK9, SCLY, THPO, BST1, CD58, LRRN1, TNFRSF11B, CLEC10A, CD22, HPGDS, COX5B, DLK1, RARRES1, HAVCR1, HLA-E, PCOLCE, LGALS3, LPL, SNAP29, GDF2, STIP1, ASGR1, KLK8, OGFR, TRAF2, MMP1, CAPG, ARHGAP25, GMPR, S100A4, CDHR1, STX4, EPHA1, DKK1, IGFBP1, NCF2, CCL2, ILKAP, MARCO, BLMH, PMVK, MMP8, PILRB, TNFSF10, IL13RA1, TNFRSF13C, VCAM1, BCR, PRSS2, IQGAP2, IDS, AGRP, EBAG9, APBB1IP, FLT3LG, CERT1, COL18A1, CD300C, ITGB6, PPP3R1, PM20D1, IL17D, FOLR3, SCARF1, RETN, CST3, MMP7, GFRA1, SCGB1A1, PTPRS, CCL25, IL2RA, IL18R1, TNNI3, MTPN, CDH17, VIM, BTN3A2, CASP2, AMN, NPM1, PSME1, CIAPIN1, TBCB, SMOC2, REN, IFNGR1, EPCAM, CEACAM21, DUOX2, ENPP7, PON2, EFNA4, PODXL, CDH6, TGFBR3, TYRO3, TANK, GHRL, CCL18, BIN2, PLXNA4, VASH1, DCTPP1, ART3, GPA33, INPP1, PSMA1, CD14, EPHB4, FCRLB, SF3B4, PCSK9, LRPAP1, ICA1, ST6GAL1, NTF3, NMNAT1, SSC4D, LEFTY2, KRT19, RASSF2, ICAM3, COL6A3, HSPG2, UXS1, TARBP2, ADAMTS16, LYN, HEXIM1, PDGFC, PEBP1, CNTN1, SRP14, FGF23, TACSTD2, CXCL3, TBC1D17, HSP90B1, SCAMP3, CCL20, STX6, CEP85, GSTA1, LIF, SCARF2, LCN2, SPINK1, SIGLEC5, DUSP3, AMIGO2, MESD, RRM2B, APOM, CLEC14A, CD48, GHRHR, TDRKH, STC1, LEPR, VSIG4, PTPN6, SIRPB1, MYO9B, MSMB, FABP9, ENTPD5, CHL1, PTX3, EGFR, POLR2F, MUC13, LY75, WIF1, CA3, LAMP2, GP1BA, HS3ST3B1, FGF19, TNXB, SPINK6, SPOCK1, CTSS, CXCL13, PLXNB3, STK11, CD177, NCS1, DKKL1, ERBIN, PRDX5, NCK2, FMNL1, LPO, SULT2A1, LYAR, CASP10, SH2D1A, ERBB3, CCL5, FGF21, SUMF2, CCL8, BST2, APOH, GNLY, COL9A1, CXCL6, SLC39A5, EFEMP1, SPON2, GZMA, FKBP7, CD40, DRG2, IFNGR2, SEZ6L, HSPA1A, KRT18, TFF3, VSTM1, TIMP1, LILRA5, CXCL12, CLSTN2, TACC3, ITGB2, ITGB5, WARS1, IDUA, CPA1, LILRB4, NFASC, CLEC4A, ITM2A, CHGB, ATP6V1D, CXADR, NCAN, LHPP, NFATC3, WFDC2, IL2RB, GNE, IL10RA, GALNT2, TNFSF13B, PRDX1, CNST, CLSPN, AK1, RBP5, LXN, XPNPEP2, FEN1, NAAA, CA9, SOST, CCL13, STXBP3, MDGA1, PDCD1, CCN1, GP2, EZR, ALCAM, DPT, EPO, CXCL9, FIS1, PDGFA, BID, AFP, ACP5, LAYN, BSG, CRACR2A, KLK12, PRTFDC1, NUDC, TNFRSF13B, PECAM1, CRNN, FABP1, ENPP5, SCGB3A2, ZBTB16, PLA2G1B, PDCD1LG2, CDC37, CD83, PLAUR, ADGRG2, GOPC, NT5E, L1CAM, TCL1B, HK2, BAG6, ANKRD54, DPP10, MITD1, PLAU, CCL15, AMFR, CCL14, CANT1, LPCAT2, CEBPB, CLIP2, TSLP, KIT, NPPB, MASP1, GLO1, NECTIN2, HAO1, CLUL1, IL20, RGMA, SMPD1, BLVRB, MAEA, TRIAP1, HAVCR2, ACY1, KLK13, GH1, IL33R, CCL27, SOD2, NXPH1, LAIR1, FUS, CCN5, PAEP, F11R, CDHR5, ITGAV, TSHB, IL7R, PSRC1, COL1A1, DSG4, VMO1, CHRDL2, EREG, MED18, VSIR, EIF4EBP1, CLEC1A, FES, CLTA, IFNG, TNFRSF6B, CEACAM5, CA2, NPPC, FBP1, HBQ1, PPP1R2, DCBLD2, PQBP1, S100A12, IMPA1, PARK7, SMPDL3A, FGFBP1, CD200R1, ACVRL1, REG1B, IL6ST, LTO1, CASP8, RANGAP1, NUDT5, CA5A, EDIL3, CHAC2, KIR3DL1, ASAH2, CD40LG, MET, SEMA4D, ADAM22, CD99, SIGLEC15, MFAP5, LY96, EGFL7, THBD, TXNDC5, ZBTB17, SORT1, FCER2, CCL3, EPHB6, NECTIN4, CFC1, SDC1, IRAK1, IL6, SEZ6L2, PON3, NRP1, EIF4G1, PDGFRB, MCFD2, GZMH, CD55, SMAD5, GLB1, CA13, MSR1, TRIM5, CD163, IL18BP, TNFSF13, CPB1, CDSN, GCG, GPR37, CD244, SERPINB5, ACTN4, XCL1, ANGPTL1, IL17A, CTRC, ITGA5, VEGFC, IFNL1, PTN, VAMP5, CSF3, CNTN2, VWF, ACAN, SOD1, NINJ1, PPIB, PLXDC1, FRZB, SUSD1, CNTN5, NTRK2, MOG, PODXL2, RSPO3, PPM1A, DPEP2, NPTN, TBC1D23, BIRC2, PDGFRA, FLT1, CREG1, GFAP, PILRA, CRELD2, PDGFB, KLK1, ANXA4, TXNRD1, KIR2DL3, CD70, TXNDC15, IRAK4, CEACAM3, CASP3, WFIKKN2, DKK4, PRCP, CDH1, CRKL, ENPP2, CXCL1, CRTAM, LDLR, CKAP4, CXCL8, VCAN, GFRA2, IL17C, LTBP3, OSM, ITGAM, SPINT2, ARHGEF12, SLITRK2, HSPB6, BRK1, HLA-DRA, VWC2, PTH1R, OMG, ERBB2, CNPY4, DPP4, FST, LILRB1, ANGPTL3, PRKCQ, DTX3, PLAT, VPS37A, CASP1, RNASET2, CCL16, PADI2, CD69, GAL, ABL1, CLPP, GRN, C19orf12, SEPTIN9, SRPK2, AIF1, CLEC7A, PVALB, VEGFD, HMOX1, METAP2, CD8A, AZU1, CD38, DNAJA2, DCTN2, NT5C3A, LRIG1, TNFRSF4, RWDD1, LY6D, ANG, BPIFB1, LAP3, MFGE8, PRDX6, CC2D1A, TGM2, IPCEF1, CES3, F2R, SERPINB9, ADAMTS8, MMP3, PRTN3, AMY2A, HNMT, DCN, NOTCH1, SLC39A14, FETUB, LEP, SERPINB8, CPPED1, ATXN10, CD300LG, MCAM, CST5, ROBO1, MDK, MME, DCXR, NTRK3, CXCL10, CRIM1, FCRL2, ENTPD6, CXCL16, LGMN, DKK3, B4GALT1, FGF5, PLA2G4A, SERPINE1, EPS8L2, PLIN3, MMP10, CHMP1A, NOS3, CLEC4D, ADAM15, TGFBI, SEMA7A, KIFBP, KYNU, FUCA1, ITIH3, CRH, IGFBP6, DNAJB1, NBL1, BAMBI, VWA1, VASN, ADAMTS13, IGSF3, HTRA2, DAB2, NCAM2, ARHGAP1, TNFRSF19, CHIT1, PCDH1, CCL26, OSCAR, APEX1, ALDH3A1, GZMB, LBP, SKAP2, COL4A1, CD160, SEMA3F, FGR, ADGRG1, PRKAB1, CD274, CLPS, HMBS, LAG3, LTBR, TREM2, S100A11, DPY30, ALDH1A1, RCOR1, CDKN1A, INPPL1, IL15RA, CSTB, HMOX2, MSRA, MFAP3, CLEC11A, SNX9, TFF2, WNT9A, OLR1, FCRL5, CDH2, RNASE3, GGT5, CCN2, NME3, CX3CL1, CHI3L1, PLXNB2, GSAP, NGF, IL22RA1, MERTK, ISM1, IL15, MGMT, WWP2, LGALS9, DARS1, HSPB1, VNN2, GP6, MATN2, S100A16, LYPD3, IL10RB, CDON, SPINK5, TNFSF12, CD28, QDPR, SELP, TPMT, SPON1, PTPRN2, REG4, SCARB2, LAMA4, CD93, SLITRK6, ANGPTL4, OMD, STX16, DNMBP, CTSZ, TLR3, ADM, TRIM21, FABP5, CNDP1, TGFBR2, PRL, TNFRSF1A, SLAMF8, LRP11, ROBO2, GPNMB, LYPD8, FURIN, CDKN2D, OXT, HNRNPK, FLI1, PRKAR1A, TNFRSF12A, CST6, FXYD5, CTSF, GRPEL1, CTSC, KLK10, GAS6, ST3GAL1, FGF2, STAT5B, SHMT1, ATF2, PTPN1, CD300E, GOLM2, COMT, MVK, NADK, ITGA6, PRDX3, FCRL1, RRM2, BACH1, ARSB, CD164, LGALS8, AHCY, ELOA, PKLR, C4BPB, WFDC12, CD109, NELL1, STC2, NELL2, STAMBP, FASLG, FADD, IL19, CRHR1, CD4, CLEC6A, LAT2, IL12RB1, PADI4, PRTG, CNTN3, USP8, IGFBP4, MNDA, PDP1, MAP3K5, FKBP1B, PGLYRP1, CA6, MPHOSPH8, KLK14, IL18, IGFBPL1, ATP5IF1, SESTD1, IL3RA, SIT1, SULT1A1, CCL11, CST7, CEP43, AKT1S1, TNFRSF10C, SERPINA9, NDUFS6, F7, KITLG, SNCG, THY1, FLRT2, KLRD1, IGFBP7, CRISP2, ADA2, CCL19, CDH5, DBNL, CPA2, LRP1, PROC, IL7, NFATC1, PPY, NPDC1, SLAMF7, YES1, SRC, IL10, CD207, CA12, SELPLG, CTSH, IL6R, IGF2R, CD74, MAP2K6, IL11, TEK, CSF2RA, C1QA, KLRB1, METAP1D, CCL21, WASF1, KDR, PRKRA, ROR1, TP53INP1, ANGPTL7, DPEP1, KEL, LTBP2, ITGB7, FAM3B, SLAMF1, CEACAM1, TNFRSF10A, CARHSP1, F9, ICAM4, FABP6, FYB1, FCAR, SSC5D, SCGN, EIF5A, RAD23B, NEFL, MAP4K5, ALPP, MIF, IL1R1, DBI, ADAM8, CRLF1, ICAM5, CGA, NTF4, GALNT3, NUCB2, MEP1B, DFFA, PSG1, CHRDL1, AKR1B1, AXIN1, ATP6AP2, CLEC4G, TNR, HPCAL1, CLEC4C, TFRC, TSPAN1, VTCN1, ACOX1, PBLD, CELA3A, CCT5, TIMP3, CBLN4, KLK11, LACTB2, TBC1D5, CD1C, RUVBL1, IL20RA, VTA1, SIGLEC9, GFOD2, RAB6A, PPP1R12A, ESM1, UBAC1, RTN4R, AMBN, TMPRSS5, RILP, CTRB1, ACAA1, TIA1, SPRY2, LY9, ATP5PO, HS6ST1, CD2AP, SUGT1, ABHD14B, SMOC1, PVR, TFPI2, PROK1, DDC, ANGPTL2, GUCA2A, SCG3, B4GAT1, ITGB1, MAVS, IGF1R, NRP2, LRRC25, NPTX1, PDCD5, CAMKK1

Column: mmc4.xlsx-Significant_Interaction-Assay
Genes (1005): TMPRSS5, RAB37, TCL1A, CCL24, LXN, ADGRB3, CHRDL2, TNFRSF14, SSC5D, S100A4, ASGR1, ALDH1A1, DSG3, TACSTD2, FURIN, ADAMTS13, TBC1D17, TPMT, NUDC, SIGLEC7, CCN4, AOC1, CTRB1, SH2B3, BST1, NDUFS6, SMOC2, TNFRSF9, TNFRSF21, CD276, DCXR, CXCL11, CALCOCO1, BST2, CLEC11A, CRELD2, IL36R, CDSN, WFDC2, CD38, THBS4, MAP3K5, TYRO3, FCGR2B, CLIP2, LAIR1, RNASE3, CXCL5, CTF1, VMO1, MMP7, MEGF10, MED18, SEZ6L, NTF3, NCK2, MANSC1, DDAH1, SIGLEC9, ICAM5, IRAG2, CXCL13, CGA, IGFBP7, NT5E, FCAR, CD302, OSCAR, STC1, ACTA2, FUCA1, NOS3, CKAP4, CCL16, YTHDF3, F11R, COL6A3, MZT1, FKBP5, NECTIN4, LTA4H, TGFB1, IGSF3, MEP1B, HPCAL1, DCBLD2, COLEC12, GPNMB, PCSK9, SELE, IGFBP2, PTPN1, SORD, SERPINA9, PCDH1, ITGB2, LEP, CD244, CRKL, DRAXIN, MAP2K6, TSPAN1, TNFSF12, TNFRSF13B, CTSC, FBP1, NCS1, DKK1, CTSD, CRNN, PTPRN2, DNAJA2, KLRB1, NCLN, OSMR, IL7R, SMPD1, KIFBP, SAMD9L, BLVRB, TACC3, CXCL16, SPON1, LEFTY2, LGMN, FCER2, TPP1, WNT9A, TFF2, B4GALT1, UMOD, MPI, CD109, CD207, NPY, DECR1, XPNPEP2, DLK1, EPHB6, PLXNA4, FAS, EFEMP1, IL32, TIMP4, F9, PBLD, VSIG4, FLT4, IL6, CCL11, UXS1, TNNI3, SORCS2, ADH4, VWF, VASH1, GH1, CNTN2, CD79B, GP1BA, CLEC10A, PTX3, TFF3, PRKRA, CHGB, ICAM3, RAB6A, OLR1, RTBDN, CA14, STX8, MEPE, ITGB6, MMP10, LBR, COX5B, IL17D, TXLNA, PGLYRP1, PROC, LGALS8, KIR3DL1, CD40, CNDP1, EPHB4, CLEC6A, SFRP1, CCL3, NCR1, TDRKH, FCGR2A, IL6ST, MUC13, HAGH, CORO1A, ADM, VSTM1, MYO9B, ANGPTL3, SMAD1, TYMP, CPA1, FGF21, TGFBR3, SORT1, ANGPTL4, MME, SCARB1, PDLIM7, PPP1R9B, MLN, CTSS, PLXNB2, RSPO1, FETUB, MESD, CEACAM8, TGFA, FABP4, CALB1, MPIG6B, RHOC, TAFA5, AGRN, EGF, SLAMF6, ACAN, CCL15, FGF5, CLEC4A, CST3, CEACAM1, ACP6, PDCD1, PTH1R, LPO, SNCG, SIGLEC1, KLK13, HLA-E, PLA2G4A, TNXB, PPP1R12A, DNER, SCGB1A1, KITLG, ANGPTL2, TREML2, LY96, GFRA1, MITD1, TJAP1, IKBKG, CCL23, MMP12, DSC2, PLXNB3, CDCP1, IL11, HMBS, CDHR5, NBL1, PDP1, BGN, CLEC14A, CA11, JCHAIN, CDHR2, SETMAR, LTBR, EFNA4, CTSO, TSLP, PLA2G10, CXCL14, STXBP3, MILR1, CD300C, EPHA2, CASP2, IL12B, TFPI2, CD99L2, STC2, LAYN, NFATC1, DAB2, BRK1, IL5RA, CCL22, IL7, CD4, ITM2A, BTN2A1, LTBP2, KLK6, SLC39A14, HYAL1, CCN1, PPY, IGSF8, CLUL1, SDC1, MB, CXCL6, ZBTB16, SMAD5, CCL13, PTPRF, TARBP2, IL18R1, NOMO1, KAZALD1, CDH3, ATP6AP2, CPA2, RIGI, COL1A1, ERBIN, TIMP1, DPEP1, HSPB1, CCDC80, IL13RA1, LRIG1, LRRN1, CXCL8, GPR37, CD33, ISM1, VSIR, FMNL1, RGMB, MMP13, CD177, ACP5, PON2, ICAM2, CXCL10, SPOCK1, IRAK4, NOTCH3, ITGB1BP2, MGLL, RSPO3, RARRES2, GRAP2, CDH5, CALCA, GDF2, SNAP23, SFTPD, PTPRS, RETN, JAM2, CLEC4D, FCRL2, IFNGR1, SPP1, ITGA11, NUCB2, CLMP, KLRD1, DCN, MAVS, CXCL3, ROBO2, NRP2, LHPP, PGF, SPARCL1, MIA, PLAT, C2, DPEP2, ADAMTS15, TNFRSF13C, HSPG2, CRTAM, FLT1, NFASC, BLMH, CCL17, ENPP5, FCRL5, CCL7, CA13, KLK8, IL19, TFF1, PLA2G15, SNX9, CANT1, SRP14, CD99, LILRA5, CD55, IL18, GRN, EBAG9, PCDH17, EGFL7, EZR, CLPS, ENPP2, CA12, KYNU, WARS1, SEMA3F, INHBC, TNFSF13, KLK4, CPE, ENTPD5, CRHBP, PMVK, SIAE, TNFRSF11B, TBCB, STAT5B, OMG, GPC1, GFAP, APOM, CRTAC1, DIABLO, CCL2, CCL28, CCN2, CDH1, CCL25, IL4R, SPINT1, BIN2, ROR1, LGALS4, ADGRG2, GPA33, SLITRK6, AZU1, MARCO, CST5, PLA2G1B, SPINT2, IRAK1, FCGR3B, OGN, ANG, FAM3C, CTSH, BAMBI, CSF1, ESAM, CTSB, PRTFDC1, IL6R, TST, GGT5, MSMB, ANGPTL7, CNTN1, EIF4G1, AGRP, FASLG, BTN3A2, IDI2, IQGAP2, BAIAP2, MZB1, PRDX3, TRAF2, GFRA2, CLSTN2, CD6, SLC27A4, BPIFB1, GSTA3, KLK1, SHMT1, SCARF2, LYN, LDLR, FAM3B, ALDH3A1, CDH2, CHL1, CTRC, ANGPT2, GCG, ERBB2, RBP2, LAG3, PODXL, NCAM1, TNFRSF11A, SLITRK2, TNFRSF12A, DPT, COMP, CD74, CNTNAP2, VTCN1, GNLY, ACVRL1, ITGB5, LRPAP1, CXCL17, XCL1, SLAMF7, FAP, ADAM23, GHRL, SPRY2, CRIM1, CLEC1A, RBKS, AMIGO2, BSG, CXADR, ENAH, TNF, EDAR, IFNG, GGT1, THOP1, OSM, SKAP2, GGH, TP53, VASN, PLAU, LILRB2, CLEC5A, FRZB, IL20RA, ICA1, ANPEP, SCARF1, LIF, FYB1, MAP4K5, TRIM5, PSG1, LY6D, IL10RB, PILRB, QPCT, PTN, LBP, USO1, PRTG, TBCC, CDH17, LAMA4, SIRPA, REG1B, CD58, SEZ6L2, LAIR2, TIA1, ANXA11, CTSL, LGALS3, KIT, DBNL, VPS53, BCL2L11, CLEC1B, TIMD4, CEACAM21, FCRLB, TNFRSF10A, CD40LG, CES1, CCL18, TNFRSF10B, PRL, TMPRSS15, C1QTNF1, COL4A1, PTPRM, IPCEF1, SIRPB1, CCL4, CCL19, FGFR2, CXCL9, P4HB, NPPB, FLT3LG, APP, GALNT10, GDF15, NTRK3, IL33R, HBQ1, VEGFD, MFAP5, TNFSF13B, SRPK2, RRM2, GUSB, CD27, ASAH2, CA1, REG3A, KIR2DL3, FCRL6, PRDX1, PRTN3, MFGE8, AOC3, TNFRSF1B, VCAN, IGF1R, ADA, EDIL3, F7, CD274, ADAM22, IDUA, PLXDC1, GOPC, WASF1, TFPI, ERP44, TNFRSF19, FKBP7, SPON2, ROBO1, CFC1, NRTN, SELPLG, SERPINA11, THPO, FGR, SCGB3A2, GPC5, NPPC, CD300LF, SCAMP3, AXIN1, PHOSPHO1, BCR, PAM, TGM2, IGF2R, LAP3, AK1, CDKN1A, SMOC1, TEK, CD93, STX16, VWC2, PLAUR, CD22, LAT, STK4, USP8, OBP2B, SUSD2, IL18BP, CTSZ, CDH15, SPINK1, FXYD5, GFRA3, SEMA7A, CD59, CD300LG, ABL1, LY75, TGFBR2, IL1R1, AMN, MSR1, OXT, PRKAR1A, NME3, ADGRG1, PREB, CGREF1, CD160, CSF2RA, COL18A1, TBC1D23, RNASET2, PAEP, ACTN4, TNFRSF10C, FST, FLRT2, MUC16, ACE2, CDKN2D, TNFSF14, YES1, GP6, PNPT1, SELP, SIGLEC5, PAPPA, NELL2, PKLR, LIFR, FOLR1, EFNA1, CD48, PILRA, FES, IL24, TIE1, KLK12, SCLY, NPDC1, LCN2, DNPH1, PROK1, BIRC2, CCN5, SCARB2, NELL1, PDGFRA, NADK, SNAP29, ESM1, HSPB6, IL15, PIGR, ST3GAL1, CNPY4, TNFRSF4, DKK3, VWA1, AMBP, RELT, BTC, IGFBP4, ARG1, TXNDC15, DKKL1, CX3CL1, IL17RA, BMP4, ENPP7, METAP1D, CTSF, PCOLCE, MANF, ARTN, DRG2, MDK, PLA2G2A, SIGLEC15, HS3ST3B1, FOXO1, CCL8, GALNT2, B4GAT1, PSRC1, CXCL1, THBS2, GSTA1, DPP6, TIMP3, HYOU1, TXNDC5, LPL, ARHGEF12, FGFBP1, FLI1, GUCA2A, NOS1, C2CD2L, REG1A, LTBP3, ALPP, DAG1, NRP1, IL10RA, APOH, SPINK6, SSC4D, TREM2, VCAM1, CBLIF, CEP20, THY1, BANK1, TBL1X, CA2, FXN, MMP3, TGFBI, IL15RA, SULT1A1, ICAM4, TCN2, PTGDS, LY9, DNMBP, F2R, SEMA4D, ULBP2, TANK, CD83, PSPN, PNLIPRP2, IFNLR1, MOG, ATP5IF1, CD200, C1QA, TINAGL1, PRELP, REN, TNC, OPTC, PLTP, ADAM8, DPP10, FOLR3, ADAMTS8, IGFBPL1, CD209, ANGPTL1, PON3, HAVCR1, ANXA10, MATN3, CD8A, ART3, DDR1, PVALB, LRP1, HAVCR2, GYS1, RARRES1, ACY1, CCL21, VNN2, STX6, MATN2, ALCAM, CXCL12, GCNT1, RGMA, SEMA4C, PTPN6, GAS6, DDC, EPHX2, CCL20, TNFRSF1A, LYAR, PDGFRB, PECAM1, SCARA5, ADA2, PDCD1LG2, LAT2, ATP5PO, FSTL3, EPS8L2, DAPP1, ICAM1, TNFRSF6B, TBC1D5, BACH1, CD69, NOTCH1, CPM, NECTIN2, FMR1, LILRB1, CLC, RTN4R, CRISP2, CLEC7A, CEP85, DPP4, CPB1, CDC27, CRIP2, ADAMTS16, ENG, CNST, NDRG1, EDA2R, XG, SCG2, OMD, IFNGR2, LILRB4, ATXN10, BCAM, FCRL1, CPXM1, CES2, LRP11, ST6GAL1, CCN3, CD164, PFKFB2, THBD, NID1, CERT1, SUMF2, VEGFA, LGALS1, SOST, PI3, WFIKKN1, PIK3IP1, CD14, LGALS9, MVK, ARSB, HNMT, SEPTIN9, KLK14, MYOC, CA6, PRSS27, CDNF, PPIB, ITIH3, INPPL1, PRSS2, PADI2, EPCAM, CBLN4, HGF, DOK2, AKT3, MASP1, TSHB, DLL1, SLAMF8, ICOSLG, STX4, NCAM2, DTX3, PLA2G7, CRIPTO, PRCP, RET, ARSA, CD46, RBP5, CHRDL1, CDH6, ITGB1BP1, GOLM2, GLB1, ARHGAP25, AXL, FOLR2, IL17C, NEFL, TPSAB1, EPHA10, L1CAM, IGFBP3, CHMP1A, NAMPT, HS6ST1, SUSD1, NID2, PDGFC, EGFR, CA9, NTRK2, CPVL, ADGRE2, IL12RB1, CST7, SRC, SULT2A1, IL2RA, CD300E, DPP7, MCFD2, MET, SIGLEC10, CLPP, CHI3L1, MDGA1, CALB2, MSTN, KDR, PODXL2, BMP6, CNTN4, CREG1, FABP1, IGFBP6, FABP2, CST6, CRACR2A, PVR, CD163, CCL14, IL1R2

Column: mmc4.xlsx-Significant_Timepoint-Assay
Genes (260): CAPG, SH2D1A, COMT, SMPDL3A, PRSS8, ITGA6, HDGF, KYAT1, CHIT1, ERBB3, SIT1, C19orf12, LRRC25, RRM2B, CNTN5, DKK4, IL1B, HBEGF, JUN, CD2AP, GZMA, FGF23, CD84, AGR2, HARS1, CEACAM5, TNFSF10, VTA1, SCGN, SPINK5, NPTX1, RILP, PSMG3, BCAN, AMY2B, GFOD2, DSG4, ANGPT1, KLB, NCAN, CEP43, FGF19, AGER, SFTPA1, COL9A1, CD28, LAMP3, ACAA1, PQBP1, WWP2, INPP1, FIS1, IL5, PDCD5, CD5, PM20D1, PDGFB, CR2, S100P, AMY2A, FGF2, GLOD4, FOSB, PPP3R1, FLT3, FABP6, RP2, LAMP2, TNFRSF8, MSRA, VAT1, CPPED1, FEN1, NMNAT1, BAG6, DBI, DCTN1, WIF1, SOD2, SERPINB8, TMSB10, FHIT, DNAJB8, RNF41, CD63, ENTPD2, PPP1R2, ITGAM, ENTPD6, CC2D1A, SERPINB1, GNE, KLK11, PDCD6, CCL5, CSF3, IL17RB, TFRC, NAAA, CARHSP1, CRLF1, MCAM, FABP9, GALNT7, OGFR, DUSP3, FUT8, PLPBP, PDGFA, HAO1, EREG, LILRB5, FADD, BAG3, TPT1, CDC37, GRK5, ABHD14B, MMP1, ERBB4, TP53INP1, ADAM15, DSG2, CCL26, IDS, BID, AKR1B1, CELA3A, SERPINB6, CDON, LYPD3, TLR3, SIGLEC6, SERPINE1, AGR3, PADI4, CES3, EIF4EBP1, IL3RA, SCG3, IVD, IGFBP1, GAL, PRDX5, ITGAV, CLEC4G, STK11, METAP2, GZMH, CAMKK1, GZMB, CRH, MEGF9, FCN2, AFP, KEL, QDPR, CA5A, LEPR, AGXT, CLEC4C, RABEPK, HCLS1, CNTN3, VPS37A, CD200R1, AARSD1, ANXA4, SCP2, ITGB7, NT5C3A, PAG1, GP2, ANXA3, MNDA, DCTPP1, PAMR1, PSMD9, GBP2, SESTD1, APLP1, RASSF2, TRIM21, VEGFC, MAD1L1, BAX, PAK4, PPCDC, APEX1, HMOX1, KRT19, ATOX1, CSTB, S100A12, IFNL1, IL17F, ITGB1, F3, SPARC, CASP1, PTS, AIF1, GRPEL1, NPTXR, FKBP1B, LTA, IL17A, HSD11B1, HTRA2, SLC16A1, LYPD8, EGLN1, SFTPA2, MFAP3, PSME2, CCS, CNPY2, ATG4A, PEBP1, SDC4, CTSV, AHSP, ACOX1, SERPINA12, MSLN, UBAC1, EPHA1, VAMP5, C4BPB, AIFM1, HMOX2, TNR, ITGA5, SKAP1, CD1C, AMFR, RCOR1, BOC, AREG, LACTB2, SUGT1, DARS1, DCTN2, CASP10, NCF2, IL1RAP, CASP3, CD34, SLAMF1, MGMT, EIF4B, MAGED1, PEAR1, CD70, CIAPIN1, FABP5, TXNRD1, RUVBL1, KLK10, LILRA2
